Paper: PMC11681697
Gene lists read by software from the paper's tables and supplementary files (Rummagene). Names were converted to human gene symbols, whatever the organism studied; row order is not kept.

Column: 12885_2024_Article_13358.nxml-Table_4-Symbol
Genes (10): S100A2, AZGP1, PRRX1, PI15, PIGR, SFRP1, AGR2, RPS4Y1, PLA2G2A, CHI3L1

Column: 12885_2024_13358_MOESM1_ESM.docx-0-Antibody
Genes (5): PIP, AR, GATA3, ERBB2, TRPS1
